Paper: PMC4735121
Gene lists read by software from the paper's tables and supplementary files (Rummagene). Names were converted to human gene symbols, whatever the organism studied; row order is not kept.

Column: pone.0147761.s004.docx-0-Name
Caption: used for the docking. The docking of C60 derivatives and known inhibitors, compounds C1-8 (**S3 Table**)  Binding affinities of published inhibitors and C60 derivative against glutamate racemase.(DOCX)  Click here for additional data file
Genes (6): C2 C3 C4A C5 C6 C7
